Paper: PMC2613256
Source: Rummagene, which extracts columns of genes from supplementary tables. Genes are given as human symbols even where the study used another organism, and not in the table's order.

Column: cea0038-1590-sd2.doc-0-Supplementary_Table_2_Allergen_Responsive_Genes_In_Healthy_And_Asthmatic_Subjects
Caption: complete list of these 130 probe sets and their descriptions are included in supplementary **Table S2**  Allergen-responsive genes in healthy and asthmatic subjects
Genes (32): ABCC3 ADAM28 ALCAM ALDH1A2 ALOX5 ANPEP APOE AQP9 ASNS AXL BIRC5 CA12 CCL1 CCL13 CCL18 CCL24 CCL4 CCND1 CD52 CENPE CLC CLIC2 CLIC4 CLU COL8A2 CPA3 CSF1 CX3CR1 CXCL1 CXCL2 CXCL3 PLIN2

Column: cea0038-1590-sd2.doc-1-Gene_Name
Caption: complete list of these 130 probe sets and their descriptions are included in supplementary **Table S2**  Allergen-responsive genes in healthy and asthmatic subjects
Genes (31): CHST15 CXCL8 CYP27B1 DHRS9 DPP4 EGLN3 ELANE FABP4 FAM13A FCGR2B FDX1 FN1 GALNT12 GEM GLDC GNS GPC4 GTSE1 HBB HBE1 HK2 IDO1 IL17A IL18 IL22 IL26 IL9 ITGA6 ITGB5 KCNH2 KIT

Column: cea0038-1590-sd2.doc-2-Gene_Name
Caption: complete list of these 130 probe sets and their descriptions are included in supplementary **Table S2**  Allergen-responsive genes in healthy and asthmatic subjects
Genes (35): BATF3 LGALS2 LRP1 MMP12 MMP2 MPO MSR1 MT1F MT1X MT2A MYBL2 NAMPT ORC1 P4HA1 PHGDH PKD2L1 PPCDC PTGDS PTPN3 RARRES1 RNASE3 RNASET2 RPS6KA2 RTN1 SDS SELENOP SERPINB2 SERPINE1 SERPINF1 SLC16A3 SLC2A3 SLC2A5 SLC7A8 SNRPF SPON2

Column: cea0038-1590.nxml--Symbol
Caption: subjects were grouped together, and 22 of the 26 asthma subjects were grouped together. **Table 3**  Gene expression differences between asthma and healthy subjects in response to allergenAZWINTFLJ23311PRC1CD28PCNARANBP5ZAP70CD3DMELKPRDX2RACGAP1ITGA4PSIP1TACC3CD2BCCIPOIP5PRKDCHNRPUL1PSCDBPIL21RPARP1LCKGPX7RAD21PTTG1C6ORF149SNRPD3FYNBGM2ASLC36A1TM6SF1PYGLPLEKHB2CD84GCHFRSORT1HLA-DQB1SLCO2B1ZFYVE26TLR4HLA-DMBRNF13PRNPGAS7ATP6V1AATP6V0D1
Genes (45): ATP6V0D1 ATP6V1A BCCIP CD2 CD28 CD3D CD84 CYTIP FYN GAS7 GCHFR GM2A GPX7 HLA-DMB HLA-DQB1 HNRNPUL1 IL21R IPO5 ITGA4 LCK MELK OIP5 PARP1 PCNA PLEKHB2 PRC1 PRDX2 PRKDC PRNP PSIP1 PTTG1 PYGL RACGAP1 RAD21 RNF13 SLC36A1 SLCO2B1 SNRPD3 SORT1 TACC3 TLR4 TM6SF1 ZAP70 ZFYVE26 ZWINT

Column: cea0038-1590-sd1.doc-0-Supplementary_Table_1_Genes_Assayed_On_TLDA
Caption: (http://www.appliedbiosystems.com). A 48-assay design was used and the individual assays are listed in supplementary **Table S1**  Genes assayed on TLDA
Genes (42): ANP32E ANXA4 C3AR1 CD163 CD28 CD36 CD3D CHIT1 CTSC EZH2 GM2A GPX7 GRN GUSB IL10 IL12B IL13 IL15 IL17A IL18 IL21 IL21R IL32 IL4 IL5 IL9 IPO5 KITLG LAMP2 LCK LTA4H MGST3 PDE8A RNF13 SIGLEC1 SLCO2B1 TLR4 TLR8 TMPO TNF TNFRSF25 ZAP70

Column: cea0038-1590-sd4.doc-0-Supplementary_Table_4_WAY196025-_cPLA2_inhibitor_1
Caption: in the comparison of groups with and without cPLA2α inhibition, are shown in supplementary **Table S4**  WAY196025 - cPLA2 inhibitor
Genes (17): ADAM19 AK3 AKR1A1 ALDH1A1 ANP32E ANXA2 ANXA4 AP1S2 ATP6AP1 ATP6V0D1 ATP6V1A BCCIP BIRC3 BMI1 NAAA PARP1 TSPO

Column: cea0038-1590-sd4.doc-1-Gene
Caption: in the comparison of groups with and without cPLA2α inhibition, are shown in supplementary **Table S4**  WAY196025 - cPLA2 inhibitor
Genes (14): ADA2 C3AR1 CD163 CD2 CD28 CD36 CD3D CD59 CD84 CDK2 CHIT1 CPVL CTSC DAB2

Column: cea0038-1590-sd4.doc-2-Gene
Caption: in the comparison of groups with and without cPLA2α inhibition, are shown in supplementary **Table S4**  WAY196025 - cPLA2 inhibitor
Genes (15): CFD DAB2 DDIT4 DHRS3 DUSP4 DUT EGR3 EZH2 F13A1 FABP3 FABP5 FYN GAS7 GCHFR HNRNPUL1

Column: cea0038-1590-sd4.doc-3-Gene
Caption: in the comparison of groups with and without cPLA2α inhibition, are shown in supplementary **Table S4**  WAY196025 - cPLA2 inhibitor
Genes (17): GM2A GPX7 GRN HDAC1 HLA-DMB HLA-DQB1 HMGB1 HMGB2 HNMT HS3ST2 HSD17B12 IDH1 IL21R IPO5 ITGA4 LAMP2 LCK

Column: cea0038-1590-sd4.doc-4-Gene
Caption: in the comparison of groups with and without cPLA2α inhibition, are shown in supplementary **Table S4**  WAY196025 - cPLA2 inhibitor
Genes (17): IL32 LGALS3 LMNB1 LTA4H MCM2 MCM3 MCM5 MCM7 ME1 MELK MGST3 NAGK NDRG1 NOLC1 NPC2 NUP50 NUSAP1

Column: cea0038-1590-sd4.doc-5-Gene
Caption: in the comparison of groups with and without cPLA2α inhibition, are shown in supplementary **Table S4**  WAY196025 - cPLA2 inhibitor
Genes (19): CYTIP OIP5 PAPSS2 PCNA PDE8A PDXK PLAU PLEK PLEKHB2 PLXNC1 POLG PRC1 PRDX2 PRKACA PRKDC PRNP PSAP PTTG1 PYGL

Column: cea0038-1590-sd4.doc-6-Gene
Caption: in the comparison of groups with and without cPLA2α inhibition, are shown in supplementary **Table S4**  WAY196025 - cPLA2 inhibitor
Genes (18): RAB32 RAB5C RACGAP1 RAD21 RBMX RFC4 RFC5 RNF13 RNF130 RUVBL1 RUVBL2 SKAP2 SLC36A1 SLC38A6 SLC39A14 SLCO2B1 SMC2 SRSF2

Column: cea0038-1590-sd4.doc-7-Gene
Caption: in the comparison of groups with and without cPLA2α inhibition, are shown in supplementary **Table S4**  WAY196025 - cPLA2 inhibitor
Genes (18): NPRL2 SNRPB SNRPD1 SNRPD3 SNRPG SORT1 SPTBN1 SRPK1 SSRP1 TACC3 TAGLN TIMP3 TLR4 TM6SF1 TMPO TNFRSF25 TRIP13 U2AF1

Column: cea0038-1590-sd4.doc-10-Gene
Caption: in the comparison of groups with and without cPLA2α inhibition, are shown in supplementary **Table S4**  WAY196025 - cPLA2 inhibitor
Genes (5): VAT1 VCL ZAP70 ZFYVE26 ZWINT
